Paper: PMC3620060 (part 2 of 8)
Gene lists read by software from the paper's tables and supplementary files (Rummagene). Names were converted to human gene symbols, whatever the organism studied; row order is not kept.

Column: pone.0060788.s002.xls-FUS_R522G_DE_p-Gene
Genes (1088): PODXL2, KIF23, BUD31, TTF1, RFC1, TRA2A, EIF5A, DHX9, YY1AP1, CHD2, ZKSCAN1, SRP68, MCM10, PTMA, MIER1, SEPTIN11, ESCO2, MGA, AMOT, ANLN, PGM3, TAOK1, WDFY3, TAF2, CAND1, YRDC, YLPM1, PSMA4, TAF1D, EDC3, KLHL15, SMG6, NOM1, PTK7, SCYL3, SCAF4, RAD50, ZNF451, FAR1, AFF4, PPP1CC, POLR2B, STT3B, GPBP1, TNKS, EIF2S1, HELLS, GTF3C3, NUP88, FLNB, GPATCH4, UTP25, ROCK2, SUV39H2, KDM5B, AKIRIN1, KIDINS220, NUP43, AGL, SENP6, MKLN1, MCM8, MRPL9, POLR3C, CENPE, NEMP1, CRNKL1, RIMOC1, PUM3, PPIG, AKAP11, WDR43, AKAP9, SRSF7, CNOT1, IFT74, MED15, PRPF39, RPL34, ARIH2, RBM34, DCAF10, ZNF512, MAP1LC3B, CCT8, RBM22, TRMT13, XPO4, ATP6V1A, ZC3H7A, NCAPD2, KPNA2, DCP2, RALGAPB, ME2, RTCA, CSDE1, HSPA4, SEC23IP, TAB3, SPDL1, ATF7IP, MYO9A, DENND4C, CEP104, RPRD2, HBS1L, FMR1, CCNL1, EIF3L, SMC5, BRWD1, GTPBP4, BRCA2, CENPU, YTHDF3, CDV3, NSD3, PPM1D, PAXIP1, CASP2, NUP107, TSPYL1, ITM2C, RPL23, SLU7, DBN1, CDT1, HLA-C, ASCC3, CYLD, ATP5F1C, ZNF621, LONP2, SMC3, PSMD1, SLC25A3, PTP4A1, PUM2, ITCH, IWS1, CEBPZ, BTAF1, MTMR1, BPTF, PRC1, DNMT1, CCDC138, AEN, EIF3E, CENPF, IARS2, CHUK, HSPA1B, COX4I1, FBXO38, BAZ1A, IGSF8, POLH, PLPBP, GSPT1, STK38, TMEM109, CSE1L, FAF1, ZNF146, VBP1, FAM120A, LUC7L2, HP1BP3, NAA15, MED13, CLK4, USP7, HNRNPD, DROSHA, SSBP1, RFWD3, DLG1, PARD3, NDUFS6, CTNNB1, UBQLN1, COL2A1, PRP4K, ZNF24, CLSPN, TOP2A, ANKRD40, NIPBL, ELP2, SUPT6H, USP33, NGLY1, RPL15, CCNB1, SON, GTF2H1, PRRC2A, FBL, PLRG1, ERC1, ZNF654, PXDN, DNAJA1, NUCLEOLIN, GOLGA3, BCLAF1, COPB1, FKBP10, YTHDF2, NUP214, SAXO6, EIF4G3, CSN3, USP15, COL4A2, INSIG1, SLC30A9, TIPARP, ZNF644, TPP2, ABCB7, SIKE1, RBM6, PARP6, CLSTN1, ZC3H14, PPP6C, RNGTT, INTS4, MPHOSPH9, UBXN7, TRAPPC10, CNOT4, NOP56, RAB11A, RPAP3, DONSON, NOAZFP, THUMPD3, STAG1, SPAG9, RSRC2, BCAP31, PSME4, ESD, ATP6V1B2, CCNG1, GOLGA4, PBRM1, NSD1, USP24, BRAF, TSTD2, TCEAL4, NKTR, PPP6R3, DIAPH3, NDUFA13, RAB3GAP1, UBE2A, ANKRD17, GALNT2, GCLC, MSH2, DENND5A, PHIP, NEU1, SBNO1, FZD8, PIAS1, BRIP1, CDC25A, SEC31A, GPATCH8, PPID, ADAM8, RADX, EXOSC8, NAA16, NET1, HSD17B4, HSP90AA1, QRICH2, TOMM70, PUM1, TUFM, LUC7L3, PRPF38B, LATS1, INTS6, ZNF711, AZIN1, POLR3A, DDX1, TOP3A, YTHDC2, DHX57, RELCH, GNL3L, WDR77, NUP153, PPP4R3B, TPR, ACBD3, ALKBH8, DHX15, IPO13, NUFIP2, RBM39, CD81, TRIP4, SRSF2, ZSWIM8, SNRNP48, SHPRH, ZWILCH, SLF2, EIF3M, THADA, SHQ1, DDX6, IVNS1ABP, PRKDC, CTSD, KMT2C, MSH6, GHITM, KIZ, RPS14, PRKAA2, EIF5B, STIL, ARFIP1, HMG20B, UHRF2, SDCCAG8, KIAA0586, SNRPF, PTMS, ARID4B, TRIP12, PAFAH1B1, WDR62, CCNI, MCM6, MYH15, EZH2, LANCL1, RNF20, CKAP2, CCAR1, HNRNPM, ARFGEF1, EP300, SPART, DPP8, POLQ, SLAIN1, XRN2, BRCA1, SUPT16H, WAC, JUN, TCF12, NF1, XRN1, B2M, MBTD1, EXO1, OXSR1, RABEP1, RAF1, SAFB2, SAMHD1, RAD21, LRPPRC, ATP2B1, VIRMA, NASP, PRPF18, MMS22L, PDCD6IP, CKAP5, DEK, ATP6V1C1, THOC1, UBR1, ADNP, CLK1, GRSF1, CALR, TAB2, EIF4A2, HSPH1, CENPB, KAT6B, TUG1, HROB, HRAS, BSG, FANCD2, LDLR, XPO6, EPRS1, CENPI, LRP1, HJURP, WWC2, NUB1, TRIR, KIAA0753, BUB1, RBM5, POLR1E, CCT6A, BLMH, IGF2BP1, POLA1, CCNT1, SCAF8, MCM4, PIKFYVE, NEK1, KPNA4, EDRF1, ARF4, ASNS, CD2AP, KIF5B, IREB2, GBF1, SCAF11, VPS13B, SCD, PRPF40A, PGK1, FAM13B, RRBP1, TTI1, PIBF1, USP47, ERCC4, TOP2B, ZNF326, MIB1, MRPL15, SMC4, HDLBP, KPNA1, VPS53, N4BP2L2, DDX17, CSPP1, NUP133, ANKHD1-EIF4EBP3, GANAB, FBXO5, OSBPL11, PRPF38A, SHCBP1, ZZZ3, CDC5L, TMED9, UTP4, E2F7, DNAJC2, CSNK1A1, KNL1, TSR1, TRIM33, HMMR, BUB1B, EIF3I, INTS13, ZC3H13, PRPF3, KIF15, TTC27, METAP2, RPL11, IPO8, VPS41, MED1, IPO9, AGPAT2, C14orf119, ZCCHC8, RPS4X, SUPV3L1, XPO5, HDAC2, TUT7, COL6A1, PCNA, DIS3, PDIA4, CBX5, HELZ, TMF1, SMCHD1, CLASP2, TNKS2, IFT57, FADS2, RPL8, LMAN2, HEATR3, WDR36, ASPM, MARK3, PFN1, ZNHIT6, PSAP, HSPD1, KATNA1, AP2B1, GNPAT, HSPA8, UIMC1, SP3, MAP3K20, MT-ND5, SF3A1, HLA-A, ORC2, ZFP91, CIZ1, KIF4A, RABGAP1, NUP210, DNTTIP2, MTR, ZC3H15, COG2, LRPAP1, RNF6, RAB3IP, BACH1, RUFY1, NCOA4, GTF2I, RRN3, CDKAL1, ECPAS, PIK3R3, SUPT5H, TMPO, ECT2, ABCF2, CDC27, PHAX, KDM3A, ATR, HNRNPH3, ZNF551, STARD7, RB1CC1, UBR4, SRP54, SESTD1, TPX2, RRM1, WASHC5, DYNC1LI2, HTATSF1, B4GALNT4, LZTFL1, DHX29, HMGB2, APPL1, TOPBP1, U2SURP, FUS, AFTPH, LARP4B, ATP5F1B, FRS2, FNBP1L, INTS7, HELQ, DICER1, KHDRBS1, MAP3K1, TOGARAM1, RIOK3, PIK3C2A, PICALM, ZRANB1, CCNK, LDHB, REV3L, ZC2HC1B, ST7L, ARHGAP35, RYBP, TENT2, PDIA6, TAF7, NAT10, ENO1, GGNBP2, GNL2, NCOA5, RAN, ZBTB11, MBNL1, MED23, DDIT4, PDZD8, WNK1, CKAP2L, NUP155, FNBP4, CCDC117, KLHL18, SMAP2, DDX5, KNTC1, LTN1, PHF20, ZNF274, NPEPPS, FKBP3, SRSF1, PCM1, NOP14, JPT1, EXOC1, DDX3X, CDKN2A, ASXL2, MPHOSPH10, GAS1, HECTD1, ASNSD1, DDX10, HIPK3, RPS6KB1, VTI1A, RO60, MRPL1, CNTRL, HIVEP1, SMG1, P4HB, CPSF7, RBM27, RBM26, TTLL4, KIF11, HNRNPA1, EIF5, ZNF106, SLK, SP1, ACOX1, EXOC2, SPTY2D1, UTP14A, TLE4, HNRNPF, SRRM2, SERINC1, WHAMM, POFUT1, OCRL, NOL8, SF3B3, YWHAE, MICAL3, DHX33, E2F8, GNL3, MBD4, DDX46, NMD3, RCOR1, GZF1, EIF3D, SETD5, PRKAR1A, KDM7A, POGZ, IPO5, HSPA14, SERBP1, MCM3, SFXN1, APPBP2, HUWE1, AATF, KIF24, CNOT10, SUZ12, MGME1, ODC1, PTGES3, CEP295, EFCAB6, ATAD2, RINT1, AP1G1, THOC2, DNPH1, USP9X, RASSF1, LARP7, TCP1, SMC1A, BRD2, MAP3K4, DAAM1, GSTP1, OXLD1, TXLNA, EIF1, SNX27, ERGIC3, BLTP3B, MTHFD1, DHCR7, ZNF664, VARS1, PUS7, XPO1, SF1, BOD1L1, PRDX1, CHCHD2, ANAPC7, KPNA6, CLINT1, SYNJ1, USP32, TP53BP1, RPS20, RPL18, UNG, KPNB1, ARIH1, RIF1, UBR7, RFC5, TIMM23, SMARCA5, EMC10, SUDS3, CFL1, BBX, ZFX, MAK16, CSNK1G1, SCARB1, TNPO1, PPP2CA, PAPOLA, BIRC6, NPHP3, PSMC3IP, NCAPG, NCAPG2, HEATR5B, CCT2, RANBP2, AP3M1, CCNT2, UBA2, TP53BP2, RIOK1, BMS1, EIF2A, CIP2A, YTHDC1, ENAH, UBR2, IFT56, PLCL2, ZBTB2, QSER1, CASP8AP2, PRPF4, PABPC3, DTL, ATF3, TXNRD1, AIP, BLZF1, UBR5, STAG2, EPB41L5, GMPS, ATG3, DDX42, PSMA1, SRSF10, SLC4A1AP, ISYNA1, OPA1, MCM7, GLO1, ADAMTS1, COPS4, RARS1, ISG20L2, DZIP3, ATP6V1D, YARS1, HEATR5A, ZFR, DHRS2, RBBP5, SMG7, AKAP13, CCT4, PDS5B, DHCR24, SIK3, ZBTB21, KIF18A, HERC1, NID1, MTREX, CYBA, HNRNPH1, FANCI, DOCK7, UPF3B, KMT2A, RAB7A, EXOC8, TSN, UBE3C, KAT6A, TBCE, TARS1, G3BP2, XPOT, ASH1L, NVL, FRYL, USP38, RSF1, EIF3A, MTHFD2, NDUFB8, PPTC7, CHD8, RBM12B, SLMAP, LTV1, GADD45GIP1, PTK2, ZC3H11A, RPRD1A, CKB, POLE3, DKC1, LTBP4, PAM, NPM1, USP37, TIAL1, NDUFB10, APP, RPP30, NAA30, VPS11, EVI5, SMYD4, IFRD1, KTN1, TUBGCP6, AGTPBP1, OBI1, RBBP8, ESF1, SLC2A1, RRP15, MDK, NAA25, NOC3L, ZNF485, OGA, CPSF2, PSME3, KLHL23, USP16, FBXO9, LAMB1, MYEF2, HDGF, NME4, EGFL7, ZHX1, ATP5F1A, MTCH2, MAGI3, RLIM, PRKCSH, YME1L1, BBS7, SKIC3, WDR3, THUMPD2, TFCP2, SAFB, SUGP2, WDR35, PAXBP1, CCDC93, CREBBP, BLM, HLTF, CLTC, PLS3, NRIP1, PCNT, ATG2B, CCNA2, POLR2C, DAZAP1, JOSD1, EML4, NCOR1, UBR3, RAD23B, EIF4G2, NDC80, ACACA, UBE2M, SMAD2, HEATR1, CCNY, TRIM44, TARDBP, DDX21, WBP11, SAAL1, USP48, GOPC, PNN, DYRK1A, NFX1, UPF2, CETN2, KCTD20, MARCKS, CTR9, XIAP, GOLGB1, NUDT21, PTPN13, TTC19, KRIT1, MDN1, ZNF473, CAPRIN1, RTRAF, MRPS35, SMC2, CUL1, ZMYM4, BAZ1B, TSC22D3, RBL1, GAPVD1, USP1, NUP205, CEP78, EEF2, SLTM, CWC15, LMNB1, NUCB1, ZYG11B, CEP192, SRSF6, CHD7, DSN1, ATRIP, CDKN2AIP, COL18A1, ANKRD28, SETX, KIF20A, RECQL, SRBD1, PHACTR4, CDC6, CREBRF, TREX1, DARS1, ZNF638, INTS3, NKRF, RBMX, DUSP16, IDE, ATP6V1E1, ALDOA, NFXL1, SETD2, SPICE1, NOP58, NCOA6, EXOSC9, COPB2, GDI2, NUP98, PHF20L1, HIPK1, SEC24A, RTTN, GSTCD, NSF, DMXL1, MKI67, NUCKS1, CPD, MPDZ, DCLRE1A, UBP1, PTPRF, NAPB, PRRC2C, YIF1B, UBXN2B, LARS1, SMARCC1, SAP130, MCMBP, USP39, HNRNPA2B1, NCBP1, BTBD1, C2CD3, ARHGEF12, FERRY3, PRIM2, SEC62, HNRNPA3, SFPQ, MTPN, CALM3, ATXN2L, ZNF207, GUF1, ERI2, CFAP36, PKM, VPS54, DMP1, CHKB, PPP2R2A, RABGGTB, FOXO1, IFT81, PHKB, TEX10, YWHAB, PPP1R14A, NARS1, ACTB, PAIP2, RPL12, SPECC1L, MAVS, FAM193A, BORA, UTP20, RSL1D1, ACTR3, HNRNPU, KIF14, TRA2B, FAM53C, RPGRIP1L, WDR19, IPO7, NUP160, CUL3, RC3H2, LUC7L, HSPA9, NCAPD3, SEMA4C

Column: pone.0060788.s002.xls-FUS_R522G_DE_p-Ensembl_gene
Genes (1168): GADD45GIP1, PRP4K, RSL1D1, ATG3, RABGGTB, ZNF106, C14orf119, KIF4A, NCAPD2, TIPARP, FAM193A, HSPA14, MTPN, GUF1, PSMD1, HEATR1, B2M, RLIM, ARHGEF12, TOMM70, ASCC3, DDIT4, CIZ1, BDP1, ZZZ3, LRPPRC, ATF3, ABCB7, ERCC4, YARS1, POGZ, SMC4, WDR35, MTMR1, CTSD, SENP6, HLA-A, PSMA4, SPDL1, PRKAA2, SEC62, SEMA4C, MATR3, TIAM2, FBXO5, ENO1, AAGAB, XPO6, CNOT1, PPM1E, HMGB2, RBMX, PLS3, MTHFD1, NMD3, ATP6V1C1, REPS2, ARHGAP35, HEATR3, HNRNPM, NPEPPS, FBXO38, HBS1L, RPL34, RBM6, LARS1, IVNS1ABP, DENND4C, WASHC5, PPTC7, CCAR1, IPO7, ARFGEF1, PRRC2C, VBP1, CDKN2A, THOC1, ZNF274, CLK4, SAP130, TAB2, DYRK1A, MBNL1, TRIP4, APP, USP7, MPDZ, CNOT4, CENPB, DARS1, PTPN13, GOPC, HERC1, RPL15, ESF1, ANKRD28, ATP6V1E1, BPTF, RACGAP1, TAOK1, UTP4, GDAP1, MIER1, HSDL2, FBXO11, RIOK3, EIF3D, UBE2M, SMCHD1, SRRM2, UBQLN1, YWHAE, RTTN, CD81, ZNF146, PSME4, ME2, POLH, PUS7, FANCD2, TRIR, GABPB2, NDC80, EIF3M, TMED9, GAPVD1, SERINC1, HTATSF1, NUMB, UBR1, SUPT16H, POLA1, DEK, RCOR1, RPS4X, EXOSC9, MYO9A, TCEAL4, TAF1D, HUWE1, SMG6, SLC2A1, HRAS, SMC2, TASOR2, DHX33, YTHDC1, EIF5, CCT2, MARK3, DMP1, PIAS1, HEATR5A, SFPQ, CASP8AP2, RBBP8, KAT6B, AIP, FAF1, FADS2, MGA, PBRM1, MPHOSPH9, CDT1, MKI67, PCM1, CWC15, SMC5, YRDC, KMT2C, IPO8, CCNL1, SCARB1, SETDB1, PRC1, ZBTB33, MED13, MED1, CHEK1, HIVEP1, NUP43, DDX42, NOAZFP, XRN1, UHRF2, WAPL, NUP210, PRRC2A, COL2A1, SETX, MDN1, KIF11, UBR3, KIF24, BUB1B, UBXN2B, COPS4, CREBRF, DCLRE1A, SRP68, ITM2C, CASP2, NBAS, STARD7, FBL, APPBP2, ZNF451, RRN3, FRS2, TSPYL1, DKC1, MTR, ZNF638, ASH1L, GNL3L, ZNF24, HELZ, AP2B1, UPF2, DDX5, STAG2, USP37, ROCK2, UPF3B, HMG20B, KPNA4, HIPK3, GALNT2, KPNA1, CTNNB1, ZHX1, KATNA1, CCDC117, ZBTB21, ECPAS, KIF18A, KPNA2, OXSR1, SHCBP1, RRBP1, SETD5, ZNF326, YTHDC2, NDUFA13, TMPO, NUDT21, SREK1, OXLD1, PPP6C, UBE2A, UIMC1, RIMOC1, PHF14, ZNF644, CLSPN, CCNA2, SEPTIN11, VPS13B, DYNC2H1, CYLD, SAXO6, WDR62, MCM10, AKAP9, GZF1, BRWD1, EIF3A, DDX3X, TTF1, ATP5F1C, SRSF2, KAT6A, PODXL2, PHKB, QSER1, VPS41, SSBP1, DLGAP5, NUP160, SCYL3, HSPA9, ATR, NASP, METAP2, PAIP2, CPSF2, PLPBP, AGPAT2, LTV1, BTAF1, SEC23IP, HNRNPU, HDLBP, EEF2, POLR2C, CCDC93, BRD2, NSD3, UBN2, RPP30, NIPBL, PAXIP1, ZNF551, SRP54, MAP1LC3B, RYBP, CNTRL, DLG1, KIZ, WWC2, NCOA5, BRAF, SMARCA5, TOGARAM1, ADAMTS1, FERRY3, ALDOA, HSPA8, YLPM1, DROSHA, RO60, THUMPD2, LUC7L2, INTS6, ENAH, BMS1, USP33, NEMP1, CENPF, CLNS1A, RADX, RFC1, HNRNPF, LONP2, ZNF711, FZD8, CAPRIN1, CHD2, HROB, EDRF1, HELLS, TSC22D3, INTS4, TOP3A, LARP4B, HLTF, PPP6R3, ASNS, ATP5F1A, PFN1, CRNKL1, PUM1, TPP2, EP300, CHKB, TTLL4, LZTFL1, SLC4A1AP, SLK, HNRNPA2B1, CDKN2AIP, FUS, NUP58, ARIH1, UNG, COX4I1, STAG1, LMNB1, SRSF6, SCAF4, MSH2, PICALM, NUCB1, TARS1, SPICE1, ECT2, MRPL9, USP16, GMPS, RAB3GAP2, RNF20, SF3B3, MTCH2, E2F8, RNGTT, IPO5, N4BP2L2, SRSF10, NFAT5, RDX, ESCO2, MARCHF7, CPSF7, RAN, CBX5, EIF2S1, GON4L, TTI1, NFXL1, RB1CC1, PAFAH1B1, LRPAP1, SCD, ERC1, DAZAP1, CEP192, EIF3E, SDCCAG8, FLNB, KIDINS220, TIAL1, COG2, KPNA6, SAAL1, IREB2, GTF2H1, LUC7L, USP1, CALM3, SLMAP, NCOR1, CCT4, IFT57, POLE3, ANKRD17, ANKHD1, ATP6V1A, COL4A2, OR1K1, VIRMA, CLTC, SRRT, SUPT5H, BBX, RBM5, MORF4L2, LDLR, PUM2, RBM39, KANSL3, MRPS35, KDM7A, USP48, CCNG1, PDZD8, IDE, DZIP3, STT3B, DNMT1, VPS53, WNK1, BUB1, SAMHD1, MTHFD2, PRPF4, ADAM8, DUSP16, ABCF2, HLA-C, KLHL15, LATS1, GSPT1, DYNC2I1, TAF7, MCM6, MBTD1, YWHAB, RABEP1, HP1BP3, NFX1, RRM1, LRP1, RPL11, CUL3, EPB41L5, SMG7, USP39, GCLC, HSPA4, SAFB2, CDC6, SMC3, CCNK, IWS1, PDIA6, KIF23, NKRF, MYSM1, SPECC1L, RFWD3, CDC5L, YTHDF2, GARS1, CALR, PHIP, NF1, UTP14A, DDX21, PLS1, PNN, SCRN2, NUP214, HEATR5B, SYNJ1, CUL1, MGME1, NCAPG2, ARID4B, THUMPD3, GHITM, INTS13, FRYL, YIF1B, ALMS1, ASNSD1, XPO4, ARID4A, USP24, MBD4, RTCA, PTK7, LDHB, SMYD4, WHAMM, ZNF22, TRIM44, IARS1, BRCA1, RUFY1, NXPE4, TPR, TFCP2, NOL8, ACTB, ACBD3, IPO9, UBE3C, GNPAT, PHF20L1, WAC, ATXN2L, RBL1, AEN, ADNP, EMC10, STIL, TP53BP2, USP47, SP1, TLE4, TRA2B, ISYNA1, XRN2, DCP2, RPRD2, RINT1, OPA1, HSPD1, UBR4, CKAP2, ZMYM4, TRMT13, CDV3, CFAP36, FOXO1, TENT2, ODC1, EML4, RPS6KB1, MICAL3, PTMS, TAB3, CDKAL1, TJP1, ERI2, RIOK1, DYNC1LI2, LAMB1, NDUFB8, WDR77, EPRS1, TP53BP1, GBF1, E2F7, NUP205, USP9X, SBNO1, DNPH1, ARCN1, DDX39B, PDS5A, DDX1, PSMC3IP, ANKRD40, SLF2, GIGYF2, WDFY3, PARD3, CDK5RAP2, PGM3, AGL, RSF1, IGF2BP1, SNRPF, TNPO1, ZBTB11, PIK3R3, ATRIP, LTN1, SERBP1, PSMA1, TEX10, HSD17B4, PIK3C2A, ATP5F1B, CLSTN1, WDHD1, NUCLEOLIN, ZSWIM8, NCAPD3, PCNA, PTMA, ARFIP1, GLO1, FKBP3, TPX2, SPTY2D1, MAK16, EIF2S2, ALKBH8, SF3A1, DSN1, PRDX1, USP38, SMAP2, XPO5, ACOX1, KDM5B, ASAP1, PIKFYVE, PDIA4, SHPRH, MRPL1, SETD2, CLK1, BCAP31, RECQL, AKAP13, VPS8, SECISBP2L, BRIP1, TRAPPC10, NOP56, TRIM23, MAP3K20, BOD1L1, RPGRIP1L, CWC22, NUP98, THOC2, AP1G1, IGFBP2, ATF7IP, PRKAR1A, HELQ, SF1, DHX15, ZC3H15, RARS1, CCDC138, IGSF8, TREX1, BACH1, OGA, DDX6, BBS7, ZNF485, SFXN1, PLCL2, KIF20B, XPO1, BLMH, HDAC2, RAF1, ZFR, POFUT1, POLR1E, STK4, XPOT, SCAF11, AZIN1, RBM22, JUN, ST7L, NOP58, CDC25A, FAM120A, SLC30A9, HIPK1, ZWILCH, HMMR, ZKSCAN1, NET1, CHD8, RANBP2, DICER1, ZFP91, ZC3H14, PLRG1, ZC2HC1B, ZYG11B, DONSON, SNX27, OCRL, CENPU, MCMBP, CHUK, ATG2B, FBXO9, HNRNPD, CPD, PABPC3, SRPK1, HDGF, C2CD3, DHCR24, RALGAPB, NDUFB10, MYH15, SEC31A, CKAP2L, UBR5, MRPL15, TTC27, C21orf91, PPID, PPP1R12B, GOLGA3, RPS14, LANCL1, OSBPL11, ASXL2, G3BP2, AKAP11, DHX9, NGLY1, PHF20, CNOT10, SUPV3L1, NKTR, ATP6V1D, BTBD1, HNRNPH3, RAB3GAP1, SLC7A5, DHCR7, LARP7, SNRNP48, XRCC5, DAAM1, WDR26, TUT7, ANLN, OBI1, NUP107, MCM7, DHX57, RAB7A, ZRANB1, FNBP4, NAT10, RFC5, RBBP5, MIS12, MSH6, RPRD1A, ZZEF1, KRIT1, EGFL7, LTBP4, RBM34, AGTPBP1, NCOA6, CAMSAP2, ZC3H7A, NUP153, GTPBP4, PTK2, TRIM33, TCF12, YME1L1, U2SURP, SESTD1, GOLGB1, SLU7, NAA25, PAXBP1, GSTCD, KMT2A, SIKE1, DMXL1, RABAC1, ZNF207, TNKS, TMEM109, PSME3, TOPBP1, STK38, PKN2, MTREX, MKLN1, TTC19, SEC24A, PHC3, SKIC3, EVI5, PRPF40A, HJURP, RPL23, CAND1, EIF5A, CKB, EIF1, WDR43, SRSF1, PPIG, IPO13, SPART, ZNF654, KIF5B, NUCKS1, EXO1, GNL3, SUV39H2, RTRAF, CSNK1G1, IFT56, CCNI, ZBTB2, SUPT6H, NAPB, HMGXB3, PDS5B, PDCD6IP, HNRNPA3, DBN1, WDR19, ITCH, RPS20, SPAG9, FMR1, PPP2CA, TOP2B, FAM13B, PPM1D, CCNT2, POLR3A, RPL8, VTI1A, TSR1, EIF4A2, NUP88, USP15, NUP133, NAA15, ZFYVE16, KNTC1, EXOSC8, ATP6V1B2, DHRS2, RAD21, ARIH2, KCTD20, NUFIP2, AKIRIN1, ATAD2, MYEF2, IARS2, RPL12, NPHP3, PROSER1, INTS7, CREBBP, PSAP, PAPOLA, KIF15, PRPF38B, SRSF7, EIF5B, GSTP1, GDI2, RSRC2, UBR2, RRP15, MAP3K4, HNRNPA1, NUP155, DPP8, EFCAB6, POLR2B, SUDS3, TXLNA, JOSD1, SCAF8, PPP1R14A, CHCHD2, CARS1, BSG, TAF2, WBP11, MMS22L, ZC3H11A, TXNRD1, PRPF38A, EDC3, ZFX, DCAF10, KHDRBS1, UBXN7, NSF, GPATCH8, RPAP3, PRIM2, RBM27, ANAPC7, PRPF39, KIF20A, PARP6, NOM1, PTPRF, KIF14, RAD23B, EIF4G3, KPNB1, NPM1, PXDN, UBA2, AMOT, INSIG1, CEP78, CEBPZ, FKBP10, NOP14, TNKS2, EXOC1, KLHL18, COPB1, INTS3, COPB2, TSN, IFT81, DENND5A, GTF3C3, FNBP1L, SLC25A3, ATP2B1, PIBF1, SMARCC1, GOLGA4, RABGAP1, TMF1, PRPF18, KIAA0586, CLASP2, KIAA0753, DTNA, TRA2A, LMAN2, TARDBP, PUM3, COL6A1, DTL, CTR9, CCNB1, CKAP5, FANCI, VPS54, DOCK7, MIB1, WDR36, YTHDF3, MAVS, ASPM, DHX29, CCNT1, CETN2, NID1, CFL1, SON, KDM3A, BLZF1, NSD1, EIF3L, RABL6, ZNF512, DNTTIP2, LUC7L3, CSNK1A1, CSPP1, APPL1, ACTR3, SUGP2, TRIP12, KNL1, CYBA, SIK3, CSDE1, CCT8, BIRC6, NDUFS6, FAM53C, MON2, KDM5A, RIF1, DIAPH3, SMG1, PPP2R2A, TUFM, BORA, JPT1, AFF4, UBP1, ERGIC3, GCFC2, PTGES3, DNAJA1, NCBP1, COPS3, NUB1, MDM2, ITSN1, NME4, HSP90AA1, QRICH2, RBM12B, THADA, TUBGCP6, GANAB, POLQ, NCAPG, BLTP3B, CHD7, DMXL2, PHACTR4, MAP3K1, PKM, GPATCH4, COL18A1, GRSF1, RAB11A, ZNHIT6, MPHOSPH10, DIS3, PRKAR2A, SMC1A, ZNF664, PTP4A1, NARS1, UTP25, CDC27, CENPE, CGGBP1, VPS11, ORC2, NRIP1, ZC3H13, GPBP1, PRKCSH, DNAJC2, MTOR, IFT74, TCP1, BUD31, EXOC8, POLR3C, BRCA2, HIF1A, MCM4, SYNCRIP, EIF2A, B4GALNT4, SHQ1, MED15, PPP1CC, YY1AP1, BCLAF1, EIF4G2, EZH2, NVL, MED23, NAA16, CCT6A, DDX10, EXOC2, P4HB, CCNY, CD2AP, ZNF473, DENND4A, WDR3, SLTM, BLM, GAS1, UTP20, ARF4, ISG20L2, NAA30, HNRNPH1, ESD, ZNF621, SF3B1, CEP104, ZCCHC8, PGK1, BAZ1A, IFRD1, UBR7, KTN1, ATRX, EIF3I, RPL18, SP3, USP32, ELP2, PHAX, XIAP, SMAD2, HNRNPL, PAM, CSE1L, CENPI, FAR1, TSTD2, SUZ12, GNL2, RASSF1, DDX17, RELCH, MAGI3, SRBD1, NEK1, CEP295, RBM26, TOP2A, PHF3, MCM3, PRPF3, ANKLE2, SLAIN1, HSPH1, SAFB, NOC3L, DDX46, RNF6, RAB3IP, CLINT1, MCM8, CIP2A, BAZ1B, USP34, AP3M1, AFTPH, HECTD1, RAD50, REV3L, MORC4, MDK, PCNT

Column: pone.0060788.s002.xls-siRNA_DE_p-Gene
Genes (1062): MOCS3, MAP4, AKAP12, CENPE, TNIK, CAMTA2, PROCR, ARHGAP35, G3BP1, NCAPD2, RAVER2, TMBIM6, EXOSC1, ZNF408, PPP1R15A, OS9, LRP3, TCERG1, TBC1D9B, DMAC2, AARS1, EXTL3, KHDRBS1, SPRYD3, NBPF3, SPTAN1, SEPTIN11, AP3D1, PMAIP1, RAD50, EIF5A, ENO1, PRRC2C, RARB, MYH10, LMF2, HDAC3, ASCC2, POU3F2, TRIM6, BZW1, DDX27, PPP2R5C, PRPF8, HMGN5, TSC22D3, NEFL, NOP14, OAZ1, USP9X, PFDN5, HMG20A, MRPS27, PUS1, PPM1G, TPPP3, RFLNB, NDUFB10, CAMK1D, CBX2, RABEP1, AP3B1, PPT1, TUFM, SV2A, ZC3H15, FUBP1, ASPH, DENND6A, RYBP, AMOT, KMT2E, CLPTM1, CDC42SE1, TPR, SULF2, DDIT4, YARS1, PCTP, SPEN, ANTKMT, RPL38, ARF1, PHF12, DROSHA, ISOC1, JPT1, FAF2, SGPL1, SERBP1, TRIP13, POGLUT3, RPL24, UNCX, TMCC1, KIF1A, DYNLRB1, SLC20A1, YME1L1, PPIG, PAPOLA, LSM14A, ZWINT, DDX39A, MGA, FAM199X, RAPGEF6, MBTPS1, PITRM1, HHIP, SLC39A14, HNRNPD, GDI1, TNRC6A, ASXL2, PLD2, ARFGEF2, GDF11, NBR1, KMT2C, PLEC, HDGF, LARS1, NEO1, EIF2AK4, GOLIM4, ZBTB18, IFRD1, CASC3, YRDC, GGT7, STAT3, NME1, L3MBTL2, AP2M1, TIA1, PGBD5, HDLBP, CACTIN, AIFM3, IK, HMGB3, RHOB, LRRC8D, ANKRD50, EIF2S1, VAPB, PCNX1, MCM6, BEX3, RAPGEF1, HK2, ZC3H13, PTK2, TMSB10, BAG1, PGM1, EEA1, ATP5MC2, DHRS2, USP14, PRDM16, RPL35A, SMC4, PGK1, PFDN2, GBF1, APP, EXT1, GNL3L, REEP2, ADAMTS1, UACA, FGFR2, HEXIM1, CNTRL, POLD3, DCTN1, FHL1, CUL3, TNRC6C, PRPF40A, TIMCC, DNAH3, CDC42BPB, LRPPRC, COL7A1, RNF145, CFL1, CASP7, S100A10, CRTAP, PDLIM1, HINT3, RPS29, HINT1, PGD, INCENP, ATAD3B, AP2B1, KLF9, DYRK3, NRAS, ITCH, PABPC1, ATP2B1, CEP70, PPP4C, SLIT2, IARS2, FEN1, NDUFB11, WDR44, DEK, NDRG1, TRMT112, MBD3, TPT1, SYNE1, CDC123, ARHGEF11, DNAJC5, FAM193A, FLNA, MYO1D, VPS4A, SCAPER, HAND1, DAZAP2, KARS1, PCGF3, CBX1, NIPBL, RBM25, EDC4, RPL18, WDR1, HEATR3, EMSY, H1-0, FLOT2, PAXIP1, PAG1, ADD1, DNAJB6, RPL3, CAND1, RPS11, MACF1, STOML2, PKDCC, MAP1A, TAF3, DLG5, IRGQ, CERK, BNIP3L, PSAP, MSH6, MTCH1, LUC7L2, RBBP8, HACL2, PSMG3, AHCYL1, GOT2, AKAP9, DCBLD2, ATP6V1G1, PLEKHB2, APLP2, TUBB4B, MTG1, ELP2, AUTS2, ZNF507, BAZ2A, EWSR1, KLHDC3, SUPT16H, HOXD9, GINS1, HDGFL3, SMC3, PCLO, BAX, NDUFA6, SLC43A2, MAPRE3, ANKRD11, TLE4, PHF23, GRINA, SMG5, ARPC2, PACS1, PIAS3, TOMM40, ZSWIM8, MLX, DMPK, ESCO1, ETFA, PITPNA, ARF6, NIPSNAP1, CBY1, NCOA5, LARP7, ANXA2, LUC7L3, RUVBL1, ERGIC3, UBAP2L, EEF1G, CDC45, PNRC1, LAYN, SALL2, APPL1, RPL23, FKBP4, CTSA, TBC1D14, SLC36A1, ASPM, TMEM184B, CHD6, RFC5, INTS8, FAXDC2, DAP3, CAD, CACHD1, TIMM13, ARPC1A, CKAP2, SACK1D, PNN, DDOST, KDM3A, FLG, JUN, CASP8AP2, KBTBD6, UBE2I, ALYREF, SNRPD1, HSP90AA1, LPCAT1, PRKCSH, GPX4, FSTL1, NOC2L, TMTC4, DIAPH1, JAM3, PAPOLG, HNRNPDL, SLC4A2, CENPF, IBA57, TMEM109, CD2AP, LTB4R, CIT, AMH, SRSF1, HSPA1B, YLPM1, FXYD5, G3BP2, CNTNAP1, PRC1, CTNNAL1, DUS3L, MOV10, RNF121, EMC10, PBXIP1, ATP11C, PAIP2, POFUT2, LYSMD3, SRSF2, FEM1B, COX7A2L, CPSF2, ACTB, THOP1, PDCD10, HNRNPA0, SRSF7, CLTA, RPL7A, UPF3B, PDIA6, SQLE, KEAP1, RACK1, SLC1A5, HYPK, PABPC3, HSPA4, INSIG1, ZIC5, RPL26, SHMT2, PPP6R3, EFTUD2, LRBA, SLC7A8, BRD2, ROCK2, ABL2, PRKAR2B, CTCF, STK38L, AIG1, SLC35E1, KMT2A, RUFY1, CMTM4, EPB41L1, EIF2AK1, AEN, SLC52A2, CCDC92, FKBP5, FUBP3, CSTF3, IDH3G, PDCD6IP, GNAS, RPS3, HNRNPM, NABP2, PRKDC, BTG2, MRPL24, TXNL4A, NGFR, CCDC117, SLC3A2, SF3B2, PARP1, ACVR1B, FASN, C19orf12, CC2D2A, NPAT, FPGS, DYNC1H1, ZBTB40, NUP160, CCAR1, MAGED2, PSPC1, RAB4A, CAV1, SRRM1, TOP2B, TNNT1, U2AF1, NENF, E2F3, SERPINB6, MTIF3, TUBB, CALU, DCP2, MYH9, REV3L, CHD4, ANKRD27, ANP32B, MEX3A, RUVBL2, RAD23B, PTPN12, PLCB3, RBMX2, CTH, BSDC1, BMS1, TENT4A, BECN1, FAM217B, TAB2, CTTNBP2NL, PSMC3IP, CTR9, NISCH, CLGN, EIF3H, RTCA, YES1, SHOC2, PCGF2, APEX1, PIKFYVE, BCCIP, PIK3C2A, RAD21, RPL29, SRSF6, TOP1MT, NPEPPS, PPDPF, COG2, ZNF581, HNRNPU, CYP27B1, ERC1, DLX2, ATF3, SUV39H1, NCAPH, STAT1, DPYSL4, BLTP2, HMGB2, CENPH, PLD3, DENND5A, NR1D2, MDK, CCT5, SCARF2, RIF1, DSP, PAK4, DSC3, USP39, RABGAP1, UBXN1, TIAM1, R3HDM1, DDX46, FTL, DHX40, SMC5, SQSTM1, RPS6, FAM120A, MGARP, AGPAT3, SETD5, MEPCE, EPHA4, TCP1, NID1, COTL1, MTURN, CCDC47, ELAVL1, DIPK1A, CSNK2A1, HPCAL4, EIF3C, RSL1D1, CGN, FLNB, PYGL, IQGAP1, EIF3A, EIF3M, DSG2, CDT1, EYA1, PLK1, USP25, AIP, PIP5K1C, NUCB1, ATP1A1, C1QBP, NCAM1, DPP9, RNF6, SRPRA, TUBA4A, GNB1, POLR2A, BAZ1B, GANAB, METAP2, MMACHC, SUMO3, RNF38, HACD3, HNRNPR, UBE2Z, NMT1, CHD8, PXK, CREB3L2, DLG3, RPS16, SMARCA4, SMURF2, EIF4G3, HSPA8, SYAP1, UBE3C, HSPA5, EPB41L2, DPYSL5, MAP4K4, MSANTD4, NPTN, AIMP2, MIS18BP1, LAT, WDFY1, H1-10, KAT6B, CDC27, RFX5, JUP, PPP1R14A, PFAS, NCOR1, GTF3C1, TAF15, RPL36AL, RAB10, BTF3, OVGP1, PDAP1, JCAD, USF2, NARS1, RPL30, SATB2, MYC, ZFAND2B, PHTF2, LRP1, CKB, SOS1, SRSF4, CWC27, UBE2S, UBE2O, HNRNPH1, LSM2, SSX2IP, DNAJC21, HDAC4, SORL1, ZNF768, BTBD2, NSD1, RANBP1, CTPS1, RP1, XYLT2, RPS19, FYCO1, BOD1, GLO1, PHYHD1, NACC1, CARM1, SLC38A12, HES4, RBBP7, UPF3A, CCDC34, SEMA4B, TMEM43, TEX15, NAP1L1, EXOSC10, AKT1, CELSR3, USP16, EIF4G2, ZNF644, H2AZ2, STK26, NEMF, MRPS7, PPM1D, IFT54, SMARCD2, RAD23A, IRS4, RFC1, TRIP10, PHACTR2, NASP, ARL6IP5, WDR45B, TRAP1, UBE2G2, MKI67, DDX21, SKA2, RB1CC1, RHOA, ZBTB4, RAPGEF2, KIF5A, ARHGEF12, PDE4DIP, ATP5MC3, FBL, ACIN1, ZFR, UBE4B, ABL1, CSDE1, ZMAT2, CIRSR, RNF214, RBM17, MCM2, RPS23, SLK, NR2F1, FOXK1, CHD1, COLEC12, RSF1, HMMR, NFKBIB, MBD6, C19orf53, PLS3, NSUN6, MINK1, HTATSF1, ALDH1A2, SIVA1, MAP7D3, LAMC1, TAF7, CFDP1, IGF2R, CALM3, TBL1X, CDKN1B, ALKBH5, SLC35A4, PSME4, EEF2, ZNF783, TAGLN2, RBL2, HEATR1, C1orf216, ANP32E, RPL5, TMEM50A, PIP4K2A, NSD2, DNAJC13, APOOL, ZNF609, ABRAXAS2, ESYT2, PTPRA, ZNF292, RPL14, VPS28, RPS20, CALR, KIF1C, CLCN3, ZCCHC12, PNPLA6, GTPBP3, MTX1, EP300, ZFP36L2, KCTD5, FBXL6, H3-3B, ANKRD17, SAMD11, TCEAL4, TRMT10C, SNX17, MYO1C, PRR14L, ERLIN1, THOC2, HUWE1, PI4KA, TOP1, ROCK1, U2SURP, NBN, UTP3, KIF23, RAB7A, SCAMP4, STX16, LAP3, CREBBP, FZD5, THYN1, SEC23A, P4HB, SHQ1, PCNT, EIF3K, CTSB, ARVCF, BCL9, HSD17B4, ALDH9A1, RBM3, TOMM34, TMEM245, AGK, NEU1, EIF5, SMC1A, APOBEC3C, MAP7, IFNAR2, SERPINB1, MAF, XRCC6, SASS6, SMYD4, RTF1, QSER1, ADAM9, NUP205, RPS19BP1, HEBP2, BBX, AUP1, EEF1A1, AKAP11, GAR1, IPO7, VGLL4, PI4K2B, BPTF, TCF20, LCOR, EZH1, LONRF2, PAF1, AGO1, RSRC2, INVS, SEPTIN6, SESN1, MAN2A2, MANF, RBM14, CASP2, SLC39A6, BRK1, TXNIP, DDX31, FYN, SCP2, VWCE, IWS1, RPL15, SUPT6H, SPTBN1, KIT, GOLGA4, RHOC, CHCHD2, VCAN, DKC1, PRP4K, CLSTN1, BTBD1, TCEAL8, ARMCX5, TMF1, INTS14, HNRNPAB, GAPDH, CDON, UBE2K, ZER1, LYAR, TRAPPC1, HES6, TRIM11, ASH1L, BRSK2, SRRM2, CUL4B, WDR90, ARHGDIA, GOLGA3, AKR1A1, TXN, DDX18, NRBP1, PPARD, ENPP1, KLC2, CHKB, SLC19A1, UTP4, CHMP2B, ATF6B, MID1, RAB5C, GPATCH4, ZNF773, USP42, MRPL22, TKT, POMK, NFKB2, CHD1L, HSPA13, DNMT1, WNK1, STMN1, PRPF19, FASTK, MYB, TNPO2, FMR1, NCOA6, ALDH18A1, HTT, PASK, FIGNL1, ZNF592, UNC5B, IGFBP5, XPO1, RBM15, USP7, PAGR1, IMPDH2, OXTR, ERCC3, PIK3R2, LIMA1, SENP3, MYO6, PPP2CA, HIF1AN, MAPK3, HNRNPA2B1, TYRO3, MFAP1, DSN1, MAT2B, TYSND1, FBRS, EGR1, EIF5B, TARBP1, ARID5B, HDGFL2, GID8, TAX1BP1, KLHL9, RRM1, HNRNPA1, SNAI2, ACP1, LAMB1, MAP7D2, CSE1L, TOP2A, CIAO2B, ZHX1, GSTK1, SNX9, HDAC1, KDM2A, RPL10, SMARCA1, MACROH2A1, RIOK1, POLR3K, DST, ROBO2, SMARCC1, KAT6A, PYCR3, SBF2, CSNK1D, MALSU1, SYTL5, ANXA11, SNRPB, NAP1L4, DDX23, RBFOX2, TARS1, WDR43, EIF3L, RPL28, RTL6, CDCA5, RNH1, RECQL4, EPHB4, PCDH7, BNIP2, PNMA8A, ACBD5, MYL6, SMARCC2, MCM8, KRTCAP2, ANKIB1, ANLN, NOL6, SFXN1, ITGB1, ANKRD33, EIF4G1, ARL2, QKI, NCLN, DNAJC11, RPS14, PAM, CKAP5, FIBP, FTSJ3, SNRNP200, NRGN, SMARCAD1, ILF3, COX7C, APEH, RPL13, NECTIN3, SLC35F1, NCKAP1, SLTM, SGCB, IGF2BP1, ATF4, MAFG, NUCLEOLIN, WSB2, TRIR, AOC2, RRP12, MTMR1, HAUS8, KLHL20, DNAJC8, FNDC3A, EIF2A, ARG2, ACBD3, CNOT1, ANK1
